Gene lists read by software from the paper's tables and supplementary files (Rummagene). Names were converted to human gene symbols, whatever the organism studied; row order is not kept.

Genes (8): CREB1, FOXP1, GATA2, MITF, SALL4, SIN3B, SPI1, SRY
Column: 12957_2019_Article_1605.nxml--TFs
Caption: 11 TFs, RSPH4A was regulated by 8 TFs, RSPH9 was regulated by 9 TFs, DNAI**2**  The transcription factors (TFs) of hub genesSPI1SIN3BGATA2CREB1FOXP1MITFSALL4SRY

Paper: PMC6444505
